Paper: PMC10675942
Gene lists read by software from the paper's tables and supplementary files (Rummagene). Names were converted to human gene symbols, whatever the organism studied; row order is not kept.

Column: 12944_2023_Article_1962.nxml--Gene
Caption: the Evo M-MLV RT Kit (Accurate Biotechnology Co., Ltd., Hunan, China) as previously described [3**1**]  Primer sequences for RT-qPCR in this studyAKR1C3MMP-3ADAMTS5ACANCOL2A1COX2GAPDH
Genes (7): ADAMTS5, MT-CO2, COL2A1, AKR1C3, ACAN, GAPDH, MMP3

Column: 12944_2023_1962_MOESM1_ESM.txt--Unnamed_0
Caption: in the Gene Expression Database (GEO) (https://www.ncbi.nlm.nih.gov/geo/). Following a meticulous screening process, four datasets (GSE**1**)  Additional file 1
Genes (15): ALOX15, LTA4H, PRXL2B, TBXAS1, GGT1, LTC4S, ALOX12B, CBR1, CBR3, ALOX15B, GGT5, FUT1, ALOX12, AKR1C3, ALOX5
